Paper: PMC4234005
Source: Rummagene, which extracts columns of genes from supplementary tables. Genes are given as human symbols even where the study used another organism, and not in the table's order.

Column: ijc0134-0552.nxml--A-type
Caption: gene expression signatures representative for the molecular subtypes were used for sample classification (Table **2**)  Gene signatures for classification of intrinsic CRC subtypesASPMORC6LZNF367NIPSNAP1SPBC25DIAPH3
Genes (31): ACADSB ARFGAP1 AS3MT CTSF DEPDC1 DLGAP5 ECHS1 EIF4A2 FCGRT FHOD3 HSPA4L LARP6 ME1 MREG NDC80 NINL NIPA1 NRXN2 NUDT6 PAPLN PRC1 RARA RGN SLC7A11 SMARCC2 SNX21 SORBS1 SRPX2 TIAL1 URM1 ZKSCAN7

Column: ijc0134-0552.nxml--B-type
Genes (30): ACSL6 AMACR AXIN2 CEBPA CTSV DDC FITM2 GGH GPSM2 HNF4A NCOA6 OSER1 PARD6B PLA2G12B PLAGL2 POFUT1 PRDX5 PSMA7 PTPRO QPRT RBP2 RNF43 RTF2 RUBCNL SEPHS2 SLC5A6 SLC6A4 TP53RK TSPAN6 VAV3

Column: ijc0134-0552.nxml--C-type
Genes (19): ARFGEF2 CEP250 COBLL1 EPOR FANCF HNRNPA1L2 IFT52 KCTD1 KIF3B MAPRE2 MOCS3 PIGU PIWIL2 PLK2 RAMP1 SLC41A1 STEEP1 TRIB2 VAPB

Column: ijc0134-0552.nxml--Unnamed_3
Genes (31): AEBP1 BASP1 BNC2 CD248 CLDN5 COL1A2 COL5A1 COL5A2 COL6A1 COL6A3 CRYAB CXCL12 DCN EVL FBLN1 FSTL1 HTRA1 LGALS1 LOXL1 MGP MSN MXRA8 OBSL1 PDGFRB RARRES2 SERPINF1 SPARC SPOCK1 THBS2 TPM2 TUBB6

Column: ijc0134-0552.nxml--Unnamed_4
Genes (31): C1QTNF6 CALD1 CCN4 CLEC11A COL18A1 COX7A1 DTX3 FAM20C FBXO17 FGFR1 GGT5 GPSM1 GPX7 IGFBP5 JAK3 JAM2 LAMB2 LAMC1 MC1R MICU3 NID2 PCOLCE PDLIM4 ROBO4 SLC27A1 SLIT3 TGFB3 TRO TSPYL5 VAMP5 VWF

Column: ijc0134-0552.nxml--Unnamed_5
Genes (29): ANKRD35 BCL2L14 C1orf198 CPSF6 ELMO1 FBXO5 FES FLT4 GPSM3 MAP3K3 NCKAP5L NDUFA10 NDUFAB1 NPC2 PA2G4 PGF POLE PPARA RABL3 RFC4 RNF207 SNRNP70 SNRPC SYNCRIP SYNE3 THY1 TOM1L1 XRCC2 ZNF695

Column: ijc0134-0552.nxml--Unnamed_6
Genes (6): ASPM DIAPH3 NIPSNAP1 ORC6 SPC25 ZNF367
